Paper: PMC12750601
Gene lists read by software from the paper's tables and supplementary files (Rummagene). Names were converted to human gene symbols, whatever the organism studied; row order is not kept.

Column: 13046_2025_3587_MOESM2_ESM.pdf-0-FTH
Genes (5): ACSL4, SLC7A11, GPX4, TFRC, GAPDH
